Paper: PMC10598528
Gene lists read by software from the paper's tables and supplementary files (Rummagene). Names were converted to human gene symbols, whatever the organism studied; row order is not kept.

Column: mmc2.xlsx-S4-Table-S4_The_gene_sets_used_in_this_work_for_marking_each_TME_infiltration_cell_type
Caption: Multimedia component 2
Genes (767): ABAT, ABCA1, ABCB1, ABCD1, ABHD3, ABTB1, ACADM, ACAP1, ACP5, ACTG1, ACTN4, ACTR3, ADA2, ADAM12, ADAM28, ADAM8, ADAMTS12, ADAMTS3, ADCY9, ADGRE1, ADGRE3, ADRM1, AHCYL1, AHCYL2, AHNAK, AHSA1, AICDA, AIF1, AIM2, AKNA, AKR7A3, AKT3, ALCAM, ALDH1A2, ALDH3A2, ALDH9A1, ALOX15, AMPD2, AMT, ANK1, ANKRD22, ANXA5, APOBEC3A, APOL3, AQP3, AQP9, ARHGAP10, ARHGAP15, ARHGAP25, ARL1, ASB2, ASGR1, ASGR2, ATIC, ATM, ATP10D, ATP5F1A, ATP5F1B, ATP5MG, ATP6V1A, ATP6V1B2, AXL, B3GALNT1, B3GALT2, B3GAT1, BACH2, BASP1, BBS12, BCL11B, BCL2, BCL2L1, BCL6, BIRC3, BIRC5, BLK, BMI1, BRIP1, BST1, BST2, BTN2A2, BTN3A2, BTNL8, BZW2, C1GALT1C1, C1QB, C1QC, C1orf162, C1orf54, C2CD4A, C2CD4B, C3AR1, C5AR2, C5orf15, CA2, CALD1, CAMTA1, CAPG, CAPZA1, CARD8, CASP3, CASP5, CASQ1, CAVIN2, CBX6, CCDC88A, CCL1, CCL13, CCL14, CCL18, CCL20, CCL21, CCL23, CCL26, CCL3L1, CCL3L3, CCL4, CCL5, CCNA1, CCNA2, CCNB1, CCR2, CCR5, CCR7, CCR9, CCT6B, CD101, CD109, CD14, CD151, CD160, CD180, CD19, CD1D, CD2, CD200, CD207, CD209, CD22, CD27, CD300E, CD300LB, CD300LF, CD302, CD33, CD36, CD37, CD38, CD3D, CD3E, CD3G, CD4, CD40, CD47, CD48, CD52, CD53, CD55, CD59, CD6, CD63, CD68, CD69, CD7, CD70, CD72, CD79B, CD83, CD84, CD86, CD8A, CD96, CDA, CDC25C, CDC5L, CDC7, CDH2, CDH3, CDHR1, CDK5, CDK5R1, CDKN3, CEACAM3, CEACAM8, CEBPA, CENPF, CETN3, CFHR3, CFL1, CFLAR, CFP, CHRM3, CHST12, CHST15, CLCN5, CLEC10A, CLEC17A, CLEC1A, CLEC4A, CLEC4C, CLEC5A, CLEC7A, CLEC9A, CLIC2, CLIC3, CLTB, CMA1, CMKLR1, CNPY3, CNPY4, CNR1, CNR2, COL23A1, COL4A1, COL4A4, COL5A3, COX7A2L, CPA3, CPM, CR2, CREB1, CREB3L4, CREB5, CRTAM, CRTC2, CRTC3, CRYBB1, CSE1L, CSF1, CSF1R, CSF2, CSF2RA, CSF3R, CSNK2A2, CSRP2, CSTA, CSTB, CTBS, CTPS1, CTSD, CTSG, CTSS, CTSZ, CXCL1, CXCR1, CXCR2, CXCR4, CXCR6, CYBB, CYLD, CYP27A1, CYP27B1, CYRIA, CYTH1, DAB1, DAB2, DACH1, DAPK1, DAPK2, DAPP1, DARS1, DAXX, DAZAP2, DBNL, DCAF12, DDX17, DDX55, DEPDC5, DGKH, DHFR, DLC1, DLEU7, DLL4, DNAJC12, DOC2B, DOCK9, DPP4, DPYD, DRC2, DUSP14, DUSP2, DUSP6, DYNLL1, DYRK2, EGR3, EIF1, EIF3M, EIF4A1, ELMO2, ELMOD3, EMP1, EMP3, ENC1, ENG, ENPP1, ENTPD5, ERBB3, ESCO2, ETS1, EVI5, EXO1, EXOC6, EXOSC9, EZH2, F11R, F12, F13A1, FABP1, FABP5, FADD, FASLG, FBXO30, FCAR, FCER1A, FCER1G, FCGR1A, FCGR2A, FCGR2B, FCGR2C, FCGR3A, FCGR3B, FCN1, FCRL1, FCRL2, FCRL3, FCRL4, FCRL5, FCRL6, FCRLA, FERMT3, FES, FFAR2, FGF18, FGF2, FGF7, FKBP4, FLT3LG, FN1, FOSB, FOSL1, FOXP3, FPR1, FPR2, FRAT2, FRMD4A, FST, FSTL1, FTL, FUCA1, FURIN, FUT4, FUT5, FYN, FZD2, FZR1, GAB3, GABARAP, GASK1B, GATA2, GATA3, GATM, GBP3, GDE1, GEMIN6, GFPT2, GIPR, GLIPR1, GLS2, GLUD1, GM2A, GMPR, GNAI1, GNG7, GNLY, GPR137B, GPR18, GPR183, GPR25, GPR27, GPR65, GPRC5C, GPSM3, GPT2, GPX1, GRB2, GREM2, GRIN1, GSS, GSTA4, GUSB, GZMA, GZMH, GZMK, GZMM, HAL, HAPLN3, HAVCR1, HDAC9, HDC, HDGFL2, HELLS, HEY1, HIGD1A, HIVEP2, HK3, HLA-DMB, HLA-DOB, HLA-DPA1, HLA-DPB1, HLA-DQA1, HLA-DQA2, HLA-E, HNMT, HOXA1, HRH1, HS2ST1, HS3ST1, HSD11B1, HSPA4, HSPA6, HSPB6, HTR2B, HUNK, HVCN1, IARS1, ICAM2, ICAM3, IDH3A, IFI16, IFITM2, IFT80, IGF1, IGF2, IGFBP5, IGSF6, IKZF1, IL10RB, IL12A, IL17A, IL17C, IL17F, IL17RA, IL17RC, IL17RE, IL18BP, IL1RN, IL21R, IL23A, IL26, IL2RB, IL32, IL34, IL3RA, IL4R, IL5RA, ILDR1, INKA2, INPP5F, IRAG2, IRF1, ISM2, ITGA2B, ITGA4, ITGA9, ITGAL, ITGAM, ITGB1, ITGB2, ITGB4, ITIH2, ITK, IVNS1ABP, KANK2, KDM4C, KIF11, KIR2DL1, KIR2DL2, KIR2DL3, KIR2DS1, KIR2DS2, KIR2DS4, KIR2DS5, KIR3DL1, KIR3DL2, KIRREL3, KLF5, KLHL21, KLHL7, KLRC1, KLRF1, KLRG1, KNTC1, KRT23, KRT80, KRT86, L1CAM, LAIR2, LAMC1, LAMP2, LAMP3, LCK, LCORL, LDB3, LGALS1, LGMN, LILRA5, LILRB5, LIME1, LIPA, LMNB1, LONRF3, LRP1, LRRC32, LRRC42, LSP1, LST1, LTC4S, LTK, MAGED1, MAK, MAN1B1, MAPK7, MARCKSL1, MARCO, MBP, MC5R, MDH1, METRNL, METTL21A, MFAP3L, MGAM, MICA, MICAL3, MICB, MINPP1, MLST8, MMD, MMP12, MMP15, MMP25, MNDA, MOCOS, MPL, MPZL1, MRC1, MS4A1, MS4A2, MS4A6A, MSRB1, MYC, MYL6B, NAA16, NCAM1, NCF1, NCOA4, NCR1, NCR2, NDUFB9, NEFL, NFATC2IP, NFKBIA, NIBAN3, NKG7, NME8, NOL11, NOS2, NOTCH3, NPL, NR4A3, NRP1, NRP2, NTRK1, NUCB2, NUF2, OFD1, OGT, OSBPL1A, P2RX5, P2RY10, P2RY14, PARVG, PDCD1, PDCD1LG2, PDCD6, PDE4B, PDE6C, PDGFRL, PDIA4, PDPN, PELO, PGGHG, PHLDA1, PHRF1, PIK3IP1, PILRA, PKD2L2, PKM, PLA2G4A, PLAU, PLEK, PNOC, PNPLA6, PORCN, PQBP1, PRC1, PRDX1, PROK2, PRSS23, PSAP, PSAT1, PSMC4, PTGDR2, PTGER2, PTGES2, PTGIR, PTGS1, PTGS2, PTRH2, RAB1A, RAB27B, RAB38, RAE1, RAET1E, RALB, RARA, RBMS3, RCSD1, RDX, REPS1, RETNLB, RETREG1, RGS1, RGS16, RHOA, RNASE2, RNASE3, RNF125, RNF128, RNF141, RPL37A, RPS24, RPS7, RPS9, RRAGD, RRP12, RTKN2, RUBCN, RUNX2, RYR1, S100A12, S100A4, S100A8, S100A9, SAMSN1, SAV1, SCG2, SDCBP, SEC14L1, SELE, SELL, SELP, SERTAD2, SETD7, SFXN3, SH2D6, SH3KBP1, SIGLEC1, SIGLEC10, SIGLEC14, SIGLEC5, SIGLEC6, SIGLEC7, SIGLEC8, SIGLEC9, SIK1, SIRPA, SIRPG, SIT1, SKAP1, SLA, SLAMF9, SLC15A3, SLC18A2, SLC25A37, SLC35B3, SLC6A4, SLC7A7, SMAD4, SMCO4, SNURF, SORL1, SOX5, SP100, SPCS3, SPIB, SPP1, SRA1, ST3GAL6, ST8SIA4, STAB1, STAC, STAP1, STAT5A, STAT5B, STEAP4, STX4, SYNM, TACSTD2, TAGAP, TAL1, TBX21, TCL1A, TEX264, TFEC, THBD, THUMPD2, TIGIT, TIMM13, TIPIN, TLR8, TLR9, TMBIM6, TMED2, TMPRSS3, TNFAIP2, TNFRSF10C, TNFRSF11A, TNFRSF17, TNFRSF1A, TNFRSF6B, TNFSF14, TNIP2, TOGARAM2, TOX4, TPK1, TRADD, TRAF1, TRAF3IP2, TRAT1, TREM1, TREM2, TREML1, TREML4, TRIB2, TSLP, TXNIP, TYRO3, UBA52, UBASH3A, UBD, ULBP1, UPK3A, UPP1, UQCRB, USP9Y, VCAM1, VIM, VNN1, VNN2, WIPF1, WNT5B, XPO6, XRCC6, YBX2, ZAP70, ZCCHC2, ZCRB1, ZEB2

Column: mmc2.xlsx-S6-Unnamed_1
Caption: Multimedia component 2
Genes (27): CA9, CCL17, CCL2, CD19, CD28, COL1A1, CSF2, CXCL8, CXCL9, FN1, FOXP3, HLA-A, HLA-DRA, IDO1, IFNG, IL10, IL4, MKI67, MPO, NKG7, NOS2, NOS3, PDCD1, SNAI1, TBX21, TNF, VEGFA

Column: mmc2.xlsx-S6-Unnamed_2
Caption: Multimedia component 2
Genes (29): ARG1, CCL22, CCL7, CD160, CD274, CD40, COL1A1, COL1A2, CSF3, CTLA4, CXCL1, CXCL10, ELANE, ESCO2, GZMA, HLA-B, HLA-DRB1, IFNB1, IL2, IL5, ITK, KDR, MMP9, MRC1, MS4A1, SNAI2, TGFB1, TNF, VEGFB

Column: mmc2.xlsx-S6-Unnamed_3
Caption: Multimedia component 2
Genes (28): CCL1, CCL8, CD244, CD3D, CD40LG, CETN3, COL1A2, COL5A1, CTLA4, CXCL11, CXCL12, CXCL2, FLT1, GZMB, HLA-C, HLA-DMA, IFNA2, IL10, IL13, IL1B, MMP2, MSR1, PRTN3, TGFB2, TNFRSF13C, TNFRSF4, TWIST1, VEGFC

Column: mmc2.xlsx-S6-Unnamed_4
Caption: Multimedia component 2
Genes (29): ACTA2, B2M, CCL26, CCL28, CCL3, CD163, CD3E, CDK2, COL4A1, CR2, CTSG, CX3CL1, CXCL5, CYBB, HLA-DPA1, ICOS, IL10, IL21, LAG3, MMP1, NCR1, PDGFC, PRF1, SOCS3, TGFB3, TNFRSF18, TWIST2, VCAM1, XCL1

Column: mmc2.xlsx-S6-Unnamed_5
Caption: Multimedia component 2
Genes (29): CCL11, CCL3, CCND1, CCR2, CCR4, CCR8, CD3G, CMKLR1, COL3A1, CSF1R, CXCL8, CXCR1, FGF2, GATA3, GZMK, HLA-DPB1, IL22, IL6, KLRC2, MMP3, PDCD1LG2, PTGS2, TAP1, TBX21, TNFRSF17, TNFRSF9, TNFSF10, VWF, ZEB1

Column: mmc2.xlsx-S6-Unnamed_6
Caption: Multimedia component 2
Genes (27): BTLA, CCL4, CCNE1, CCR4, CCR8, CD27, CDH5, CXCL8, CXCR2, FAP, HLA-DMB, IKZF4, IL21, IL4I1, IRF5, KITLG, KLRK1, MIF, MMP12, NCOR2, STAT4, TAP2, TNFRSF13B, VTN, XCR1, ZAP70, ZEB2

Column: mmc2.xlsx-S6-Unnamed_7
Caption: Multimedia component 2
Genes (25): AURKA, CCR10, CD22, CD226, CD80, CDH2, CSF1R, CX3CR1, CXCL5, CXCR1, FCGR3B, FLT1, GNLY, HAVCR2, HLA-DQB1, IKZF2, IL12A, IL12RB2, IL6, LGALS7, LRP1, MMP7, MMRN1, SIGLEC1, TAPBP

Column: mmc2.xlsx-S6-Unnamed_8
Caption: Multimedia component 2
Genes (19): AURKB, CCL5, CD177, CD248, CD68, CD79A, CD86, CSF1, CSF1R, CXCR2, ENG, FASLG, GZMH, HLA-DQA1, IL12B, LGALS9, MMP11, PGF, TIGIT

Column: mmc2.xlsx-S6-Unnamed_9
Caption: Multimedia component 2
Genes (18): CCR3, CD28, CD40LG, CD79B, CIITA, CLEC14A, COL6A1, CSF2RA, CXCL5, CXCR3, E2F1, FFAR2, GNLY, IL23A, LAMA3, PLOD2, TBX21, VSIR

Column: mmc2.xlsx-S6-Unnamed_10
Caption: Multimedia component 2
Genes (14): ADAMTS4, BLK, CD5, CD83, COL6A2, CSF3R, EOMES, IFNG, KDR, LAMB3, MMRN2, MYBL2, PGLYRP1, VSIR

Column: mmc2.xlsx-S6-Unnamed_11
Caption: Multimedia component 2
Genes (11): ADAMTS5, ANGPT1, BUB1, CD8A, COL6A3, CXCR4, FCRL5, KIR2DL4, LAMC2, TNFSF4, TRAT1

Column: mmc2.xlsx-S6-Unnamed_12
Caption: Multimedia component 2
Genes (10): ANGPT2, CD8B, CXCL12, EOMES, ICOSLG, IL6R, LOX, PAX5, PLK1, TNC

Column: mmc2.xlsx-S6-Unnamed_13
Caption: Multimedia component 2
Genes (8): CCNB1, CXCR2, ELN, FBLN1, GZMB, STAP1, TEK, TNFSF9

Column: mmc2.xlsx-S6-Unnamed_14
Caption: Multimedia component 2
Genes (7): CCL15, CD70, COL5A1, FGFBP2, LUM, MCM2, VWF

Column: mmc2.xlsx-S6-Unnamed_15
Caption: Multimedia component 2
Genes (6): CDH5, COL11A1, CSF1, KLRF1, MCM6, MFAP5
